Gene lists read by software from the paper's tables and supplementary files (Rummagene). Names were converted to human gene symbols, whatever the organism studied; row order is not kept.

Genes (14): CXCL8, IFNGR1, IL10, IL13, IL17A, IL1B, IL1R1, IL1R2, IL2, IL4, IL6, NFKB1, NFKB2, TNF
Column: v1.xml-Table_1-Gene

Paper: PMC3348353
